Paper: PMC7256168
Gene lists read by software from the paper's tables and supplementary files (Rummagene). Names were converted to human gene symbols, whatever the organism studied; row order is not kept.

Column: Table_2.xlsx-HA_sphere_mutations_VEP_all-SYMBOL
Caption: information on consequences of detected somatic mutations across all Ensembl transcripts is provided in **Supplementary Table 2**  Information of mutations with dbSNP rs# code  Click here for additional data file
Genes (24): ADGRE1, CFAP44, DST, GNAS, GPR160, HDGF, KLHL4, LMO7, MRPL24, OR2J2, PHC3, PLEKHH1, RYR1, SACK1G, SERPINI2, SLAMF1, SLC16A10, SLC5A10, SPRED2, TTC7B, TUT4, UGT3A2, WDFY3, ZNF91

Column: Table_2.xlsx-HA_sphere_mutations_VEP_all-Gene
Genes (26): ADGRE1, CFAP44, DST, GNAS, GPR160, HDGF, KLHL4, LMO7, LOC400499, LORICRIN, MRPL24, OR2J2, PHC3, PLEKHH1, RYR1, SACK1G, SERPINI2, SLAMF1, SLC16A10, SLC5A10, SPRED2, TTC7B, TUT4, UGT3A2, WDFY3, ZNF91

Column: fendo-11-00313.nxml--Marker
Caption: 20.8–35.0. The summary of detected mutation characteristics in canonical transcripts can be found in **Table 3**  Characteristics of detected mutations in somatic tumor DNA and pituispheresHDGFWDR52OR2J2PLEKHH1GNAS†UGT3A2LMO7SLAMF1IGKV1D-42GPR160WDFY3SLC16A10ZCCHC11SPRED2DSTCTD-3088G3.8FAM83GEMR1ZNF91LORSERPINI2TTC7BRYR1‡KLHL4‡
Genes (11): AIP, CGA, FUT4, NES, NR5A1, POMC, POU1F1, PRL, SOX2, SSTR2, SSTR5

Column: fendo-11-00313.nxml--Gene_symbol
Genes (21): ADGRE1, CFAP44, DST, GNAS, GPR160, HDGF, KLHL4, LMO7, OR2J2, PLEKHH1, RYR1, SACK1G, SERPINI2, SLAMF1, SLC16A10, SPRED2, TTC7B, TUT4, UGT3A2, WDFY3, ZNF91
